Paper: PMC10216121
Gene lists read by software from the paper's tables and supplementary files (Rummagene). Names were converted to human gene symbols, whatever the organism studied; row order is not kept.

Column: biomolecules-13-00856.nxml--Receptor
Caption: discussed here strongly supports a role for P2 receptors and their signaling in NDDs (**Table 1**)  Summary table of the P2 and P2-like receptors’ involvement in the etiopathogenesis of several neurodevelopmental disordersP2Y2Fragile X syndrome (FXS)P2Y6P2X4P2X5P2X7Schizophrenia (SCZ)Rett syndrome (RTT)GPR17Down syndromeWilliams syndrome (WS)
Genes (6): P2RX4, P2RX7, GPR17, P2RX5, P2RY6, P2RY2
